Paper: PMC10634729
Source: Rummagene, which extracts columns of genes from supplementary tables. Genes are given as human symbols even where the study used another organism, and not in the table's order.

Column: media-2.xlsx-Sheet1-Supplemental_File_6_Protein_matches_to_biological_processes
Caption: matched by at least three unique peptides, mapped to such processes (Figure 7 and **Supplemental file 6**)
Genes (65): S100A7, ORC3, CD59, ISG15, ZNF469, USF1, FNDC3B, CRKL, ICAM1, TLR2, ARHGEF5, ZBTB7A, RFC3, ERH, MEPCE, DAZAP1, RPA2, PML, DNAH3, ATP2B4, RPRD2, MBD3, SDCBP, S100A9, H2AC25, ARL8A, HMG20A, MX1, HSPA1L, LIMCH1, CEBPZ, CNN3, HMGN1, SEC16A, CDK12, TOM1L2, METAP1, SMC5, PAF1, GATAD2B, PRKAR1A, ASCC3, DNTTIP2, TAP1, SAMD9, GTF2E2, ERBIN, NPM3, CEBPB, HSPG2, TUBB6, FN1, NCOA5, SFN, ALK, DYNLL1, CBR3, TUBB3, USF2, SOD2, PIK3C2A, TAOK3, CCNL2, DDX54, ANXA1

Column: media-1.xlsx-Sheet1-Unnamed_1
Caption: 5G (box and whisker plots of raw and normalized Log10(Protein Abundance), Volcano plots) and **Supplemental file 3**
Genes (32): ICAM1, GNG5, RPA2, ISG15, ZBTB7A, YBX1, ERH, CEBPB, SLC4A7, SLC7A5, GATAD2B, SLC35A4, SDCBP, S100A13, S100A9, CRYBG1, TAOK3, GTF2E2, ANXA1, MX1, S100A6, ASCC3, LAMP1, ERBIN, S100A16, SFXN1, USF1, CYBC1, PML, SLC25A22, IFI30, S100A4

Column: media-4.xlsx-Sheet1-Unnamed_4
Caption: relative concentration of 105 different components in the CM of serum-deprived cells (Figures 2A–E, **Supplemental file 1**)
Genes (104): IL19, CXCL11, FGF19, CST3, IL18BP, CXCL5, IFNG, PECAM1, IL33R, CCL20, IL17A, SERPINE1, DPP4, IL33, CXCL1, CD40LG, IL1B, CXCL8, FGF2, CCL2, EGF, RBP4, MIF, TGFA, IL34, LIF, CSF2, CCL7, IL6, TNFRSF8, AGER, HAVCR2, IL22, GC, IL1RN, MMP9, IL32, IL11, CCL19, LEP, PDGFA, CXCL10, IL3, GDF15, CCL5, PF4, TNF, RETN, GH1, CCL17, IL10, IL27, CSF1, IGFBP3, CSF3, PDGFB, THBS1, CD14, IL2, TNFSF13B, IL13, DKK1, ANG, IL24, CRIPTO, CHI3L1, IGFBP2, C5, SHBG, FASLG, IL1A, KLK3, TFRC, TFF3, ICAM1, IL16, ANGPT2, ANGPT1, IL23A, IL15, IL31, FLT3LG, IL12B, FGF7, HGF, PLAUR, PTX3, LCN2, ENG, CXCR3, CXCL12, IL4, ADIPOQ, VEGFA, SPP1, MPO, BSG, IL5, CRP, CFD, BDNF, APOA1, VCAM1, RLN2
